Gene lists read by software from the paper's tables and supplementary files (Rummagene). Names were converted to human gene symbols, whatever the organism studied; row order is not kept.

Genes (6): TLR7, TLR8, TLR5, TLR4, TLR9, TLR3
Column: v1.xml-Table_I-TLR

Paper: PMC3347759
